Gene lists read by software from the paper's tables and supplementary files (Rummagene). Names were converted to human gene symbols, whatever the organism studied; row order is not kept.

Genes (217): AHR ALX1 ALX4 AR ARNT ATF1 ATF2 ATF3 ATF4 ATF6 BACH1 BACH2 BPTF CBFA2T2 CBFA2T3 CDC5L CDX2 CEBPA CEBPB CEBPD CEBPG CREB1 CRX CUX1 DBP DDIT3 E2F1 E2F4 E4F1 EBF2 EGR1 EGR2 EGR3 EGR4 ELF1 ELF2 ELK1 EN1 ESR1 ESRRA ETS1 ETS2 ETV4 ETV7 FOXA1 FOXA2 FOXC1 FOXD1 FOXD3 FOXF2 FOXI1 FOXJ1 FOXJ2 FOXL1 FOXM1 FOXN1 FOXO1 FOXO3 FOXO4 FOXQ1 GABPA GABPB2 GATA1 GATA2 GATA3 GATA4 GATA6 GCM1 GFI1 GTF2A1 GTF2A2 GTF3A HAND1 HIF1A HLF HMGA1 HMX1 HNF1A HNF4A HOXA3 HOXA4 HOXA5 HOXA9 HSF1 HSF2 IRF1 IRF2 IRF7 IRF8 ITGAL JUN KAT2B KLF12 LEF1 LHX3 LMO2 MAF MAFG MAX MAZ MECOM MEF2A MEIS1 MIF MSX1 MTF1 MYB MYC MYCN MYOD1 MYOG NF1 NFATC2 NFATC4 NFE2 NFE2L1 NFE2L2 NFIL3 NHLH1 NKX2-1 NKX2-2 NKX2-5 NKX3-1 NKX6-1 NKX6-2 NR1H3 NR1H4 NR2F2 NR3C1 NR6A1 NRF1 ONECUT1 OR5I1 PAX2 PAX3 PAX4 PAX5 PAX6 PAX8 PBX1 PCBP1 PDX1 PGR PITX2 POU1F1 POU2F1 POU3F1 POU3F2 POU6F1 PPARA PPARG PRRX2 PTF1A RB1 REL RELA REPIN1 REST RFX1 RIDA RORA RREB1 RUNX1 RUNX2 RXRA RXRB SF1 SMAD1 SMAD3 SMAD4 SOX5 SOX9 SP1 SP3 SPI1 SPZ1 SREBF1 SRF SRY STAT1 STAT2 STAT3 STAT4 STAT5A STAT5B STAT6 TAF8 TAL1 TBP TCF12 TCF3 TCF4 TEAD1 TEF TFAP2A TFAP2C TFAP4 TFCP2 TFDP1 TFDP2 TGIF1 TLX2 TP53 UBP1 VDR VSX1 XBP1 YY1 ZBTB14 ZBTB18 ZEB1 ZHX2 ZIC1 ZIC2 ZIC3 ZNF384 ZNF423
Column: 1471-2105-12-243-S3.XLSX-Sheet1-Unnamed_0
Caption: transcription factor-gene bipartite network generated from the MsigDB consists of 12,015 gene symbols and **3**  Additional file 3Global human bipartite transcription network. This file contains all the regulatory associations gathered from the MsigDB database and a map for the regulators identified as "UK" (unknown) with their respective promoter regulatory sequence  Click here for file

Genes (81): AHR AR ATF2 ATF3 ATF4 BACH1 BACH2 CEBPA CEBPG CREB1 EGR2 EGR3 ELF1 ELK1 ESR1 ESRRA ETS2 ETV4 FOXA1 FOXO1 FOXO4 GABPA GATA1 GTF2A1 GTF2A2 HAND1 HNF1A HNF4A HOXA4 HSF1 IRF1 IRF7 ITGAL JUN LEF1 MAZ MEF2A MYB MYC MYOD1 NFATC2 NFE2L1 NFE2L2 NFIL3 NR1H3 NR1H4 NR2F2 NR3C1 NRF1 PAX2 PAX4 PDX1 PGR PITX2 POU2F1 POU3F2 PPARA REPIN1 RFX1 RUNX1 RXRB SOX5 SOX9 SP1 SP3 SPI1 SREBF1 SRF TAF8 TAL1 TCF3 TCF4 TEAD1 TFAP4 TFDP1 VSX1 YY1 ZEB1 ZIC1 ZIC2 ZIC3
Column: 1471-2105-12-243-S4.XLS-Sheet1-Unnamed_0
Caption: all with a score >0.993, and are listed in the supplemental material additional file **4**  Additional file 4Top 250 regulatory associations found in this work. This file contains a table with the list of the top-ranked regulatory associations based on score found by RegNetB  Click here for file

Genes (99): ABCC4 ACP3 ADGRF5 ADH1B AKAP8L ALDH1A3 ANPEP ANXA3 APOC1 APOD APOE ATP6V0E1 BCAS1 CAV1 CD38 CD52 COX5A CPE CSRP1 DDC EDNRA EPCAM F3 FBP1 FCGR3A FMO3 GDF15 GFUS GLO1 GPNMB GPX3 GUCY1A1 H2AC8 HLA-F HMGCS2 HSD17B4 IGFBP4 IL1R1 INSIG1 KANK1 LCN2 LDLR LGALS3 LGALS3BP LITAF LRIG1 LRRFIP1 LTF MYL9 MYOF MYOM2 NCOA4 NDC80 NUCB2 OAT PAGE4 PCP4 PDE9A PEX12 PGC PJA2 PKIG PLA2G7 PLSCR1 PLTP PRIM2 PRNP PROM1 PRSS8 PSCA RAMP1 RBP1 RLN1 RLN2 RPS23 RPS5 S100A1 SARAF SCGB1A1 SEC13 SEC23A SEC61G SELE SERPINE2 SLC2A3 SLPI SMARCD3 SPP1 STK39 SYNM TDP2 TF TIMP1 TM7SF2 TYROBP UAP1 UBE2L6 WIF1 ZFP36
Column: 1471-2105-12-243-S4.XLS-Sheet1-Unnamed_1

Paper: PMC3128037
